Paper: PMC11750912
Gene lists read by software from the paper's tables and supplementary files (Rummagene). Names were converted to human gene symbols, whatever the organism studied; row order is not kept.

Column: 12032_2025_2606_MOESM1_ESM.xlsx-AA_vs_AC-Name
Genes (126): ITPRIP, DDIT3, SLC2A3, STC1, ACTL7B, NR1D1, GLTP, KLHL4, SLC2A1, MAT2A, MAP3K14, RGPD6, CEMIP2, PLAUR, ATF3, ZNF331, H3-3A, CYP1B1, PFKFB4, TFE3, NKX2-5, PPP1R3B, MIDEAS, EHD4, KLF10, CHURC1-FNTB, JUN, EIF3CL, CUL3, TRAK2, SRSF1, BAAT, EYA3, HIPK1, GADD45A, IER3, MUC5AC, PIM1, HK2, RGPD5, SNX29, HSPA6, CASTOR2, PER1, HNRNPH3, TMED9, EIF4EBP2, COMMD3-BMI1, MED31, NOTCH1, LSM10, FOSL1, NFIL3, FGG, RHOBTB1, ADAM20, FASN, RARA, ZNF292, DUSP1, AMD1, PDK1, MAFK, UBE2W, ZFAND3, TRAPPC12, ZBTB21, RYBP, DGLUCY, ADM, SERTAD2, ABCD3, MRPS12, DDIT4, SERPINE1, FOS, CXCL8, NUAK2, ANKRD37, PLIN2, FAM110B, DNAJB1, ERRFI1, ANGPTL4, AVPI1, FASTKD1, DUSP5, TXNDC5, BHLHE40, ZGLP1, GDF15, TIPARP, TTI2, ZC3HAV1, CITED2, RANGRF, PPP1R3C, EFNA1, SBNO1, PCF11, SLC39A7, ETS1, PPP1R15A, ZNF396, CCN1, UVSSA, HILPDA, STC2, ARTN, MICAL2, GPRC5A, VEGFA, UBE4B, TNFAIP3, GADD45B, FHL2, ATP8B2, MUC16, SCD, SLC5A6, BIRC3, PFKFB3, HSPA1B, YTHDF1, TUBA1A, SMOX

Column: 12032_2025_2606_MOESM1_ESM.xlsx-AR_vs_AC-Name
Genes (177): UGT1A8, GATA6, ID2, ANKHD1, MT1X, SELENOM, XYLB, POLR3K, C1QTNF4, H1-5, CPLX2, ACE, DNAI1, PDGFB, HIF1A, TCP11L2, ELL2, HILPDA, ERRFI1, SLC43A2, FAM187B, CASZ1, CLDN2, MYBBP1A, SUMF1, KCNC4, NTRK2, XKR7, ANKHD1-EIF4EBP3, ITGA2, FGL1, MTHFD2, MRPS12, POU3F3, MCM6, RALGDS, CELSR1, RANGRF, HIPK1, CYRIA, NOTCH2, ADM, MARK4, FAM20C, CEP112, EGFL6, GIPC1, FBLN1, MROH2A, UPP1, PRDM2, DCBLD1, VPS37D, MYO15B, LRRC14, LPAR3, ARMC5, BSN, MPP2, ANGPTL4, IER5L, NPW, GSE1, YDJC, DNAH11, HOXD8, HK2, RAB34, LRRC3, ABHD17A, SPHK1, HES2, HSPA1A, QSOX1, PPM1K, ZNF398, KCNJ9, CACNA1I, UACA, EIF4A2, LRP5, PNPLA7, DGLUCY, CHST2, STC1, TENT4B, IRF8, RHOQ, NDRG1, TACC2, NCAPH2, NKX1-2, F3, PURG, ZIC2, CCN5, HDAC5, SLC39A7, H2AC18, PLIN2, PDE8B, TANC2, PLXNA2, CRLS1, AXL, FCGRT, ATP8B2, ARID3A, IGFBP5, PHLPP1, ANKDD1A, ADM2, CHST6, SCRT1, HSF2BP, TSPAN9, IER3, RNF44, H3C14, PDGFA, EHD4, RRM2B, MAF, SERPINE1, AKAP12, CENPL, ZFAT, CDH5, APOA1, BAHCC1, MUC16, VEGFC, GPRC5A, KLK7, HSPA1B, TFE3, R3HDM2, VEGFA, HDHD2, SLC5A6, TCIM, GRIN3A, APBB1, TMEM158, THEM6, ADRA1B, RGCC, ITGA5, ALDOC, HDGFL2, RANBP17, TMEFF1, IGFBP3, SSBP4, SLC6A8, TMEM63A, AJAP1, FAT4, GLTP, CCND3, ETS1, PHLDB1, MXI1, MST1, TXNDC5, CYP1B1, DDX59, RIOX1, SLCO2B1, TTC9B, TNFRSF9, ELK1, SYNPO2L, EPOP, USP51, RBM17, MDK

Column: 12032_2025_2606_MOESM1_ESM.xlsx-ARA_vs_AC-Name
Genes (226): MAT2A, GPSM1, DNAAF8, BIRC3, CLDN2, HES1, SLC39A7, URI1, HILPDA, RTL8A, NR1D1, ERRFI1, FGB, ATF3, MAPK8IP3, TFE3, CYB5B, AKAP12, ABCD3, SLC5A6, FOXH1, PMEPA1, PIM1, MAPRE3, PDK1, SLC25A13, LGR4, KLF10, UBC, ELL2, ANGPTL4, ZFP36L2, JUN, ADGRG1, BCAR1, SCD, NT5DC2, TMBIM1, SLC18A2, HMGA1, STC1, RUMY4, EHD4, STC2, HSPA6, KIAA0232, HMOX1, SLC2A1, RHOBTB1, DDIT4, STARD7, SLC35B4, SRSF6, GPRC5A, IRF1, COMMD3-BMI1, H4C12, CASTOR2, NIPA2, SMOX, FASTKD5, AREG, ZYX, CRABP2, IREB2, PLAUR, SRSF1, EIF4A2, NPIPB5, TRA2B, MUC5AC, SLC1A4, H1-0, HK2, ATP8B2, HNRNPAB, TNFAIP3, VEGFA, TBC1D14, SBNO1, NDRG1, LRP1, BACH1, MYEOV, TUBB6, IRAK2, ADAM20, GDF15, COXFA4L3, NOTCH2, DKK1, MUC16, IER5, DUSP5, FOSL1, NFKB2, SLCO5A1, PLIN2, SLC7A11, GADD45B, PPP1R18, CEMIP2, TTI2, UVRAG, NIBAN3, DUX4, H2AC21, ADAMTS4, NR4A1, ADM, RBM12, EIF3CL, CUL3, HSPA1A, DDIT3, FOS, CCSAP, DDX3X, WASF2, GEM, TRIB3, TUFT1, TMEM265, TNKS, GPR160, GLTP, ANKRD37, HNRNPH3, SYT5, PCF11, HIPK1, DDX59, SMARCA4, CLK1, ZC3HAV1, DUSP1, TUBA1A, LIF, SERINC2, DGLUCY, HES2, ACE, UBTF, MUC5B, CTIF, MAFK, MIDEAS, EYA3, MORN1, NUAK2, MEN1, AJAP1, SLC44A2, TGFB1, ARID2, RAB34, CCN1, NR4A2, TMEM158, GADD45A, SDC4, ITPRIP, IER3, GCOM1, PCDH9, R3HDM2, UPP1, AVPI1, TAF15, BAAT, CYP1B1, EIF5, KIAA1191, H1-10, MXI1, RYBP, PER1, EREG, NES, BHLHE40, TUBB4B, AQP3, SERPINE1, MAPK10, MRPL50, CDKN1A, PALM2AKAP2, PRMT8, CRTC3, MRPS12, PPP1R3C, JUNB, HSBP1, SESTD1, LOC105370092, RANGRF, SLC2A3, SEMA4B, PDZD8, PPP1R15A, TBX1, SERTAD2, EFNA1, TIPARP, GTPBP1, H3-3A, IL1R1, NDUFC2, GUK1, EPHA2, BMI1, LENG8, GMFB, ETS1, ALDOC, RCN2, HSPA1B, PCLO, SLC43A2, CITED2, DNAJB1, RPTOR, TFAP4, TNIP1, TTC39A, TCIM

Column: 12032_2025_2606_MOESM1_ESM.xlsx-HA_vs_HC-Name
Genes (54): ABHD17A, SYNPO2L, RPS21, COQ2, GSE1, PRDM2, VEGFA, CCN1, DHCR24, THEM6, ACBD6, CACNA1I, BHLHE40, HES7, IL6ST, CYP51A1, SNX33, CDC42EP1, MICAL2, TBR1, KLF6, ATXN2, ANKRD52, ADGRG2, TTLL10, SREBF2, NQO1, HSPA1A, PITRM1, NIT1, HNRNPH2, TACC3, PARP4, CD63, KIF21A, ERI3, VKORC1L1, APLP1, GDPD5, PLK2, LRRC14, MYO15B, SPP1, MBD3, DDX59, DDX24, P4HA3, ARRDC3, MAT2A, HMGCS1, SLC4A7, SLC39A7, RPL36A, RANBP1

Column: 12032_2025_2606_MOESM1_ESM.xlsx-HR_vs_HC-Name
Genes (128): PEX10, RNF213, REXO1, INAVA, EPB41L4B, ARID3C, NDRG1, TANGO6, PARP4, ACBD6, ID3, PRMT8, FZD8, PLOD2, TRAPPC14, TRPM3, CASZ1, UVRAG, CRLS1, FOXK2, ANKRD52, HPF1, TMEM158, RIN3, EGFL6, MN1, WHRN, EMID1, GSTA2, SV2C, TFAP4, ZNF628, LTV1, NOL4L, MICAL2, TRAF4, ANO8, NUDC, FAM117B, GUK1, PHYH, FBXO46, ACTMAP, MCFD2, AKR1B15, THEM6, PAN3, KCNK1, AXIN2, APBB1, P4HA3, SYT5, TJAP1, TUBB3, CSF1, ANXA6, ESPN, FLYWCH1, ENO1, GATD3, ERBB2, AJAP1, LOC105370092, NDE1, TXNRD1, COL1A2, APOA1, GPSM1, SLC43A2, ZNF638, PRRX1, TSC2, C1orf167, ATP6V1F, NPW, SNX33, MBD3, MTSS2, EDARADD, KLF3, APLP1, AKT3, ABHD17A, RPL17, ARID3A, SLC39A7, RGS3, SIPA1L3, CACNA1I, WDR44, TUBB2A, RAB34, IFT140, GRK4, GPR21, AKR1B10, PLXNB1, OBSCN, VEGFC, TAOK2, KLK7, PKMYT1, PARP12, ATXN7L2, RNLS, CD63, FST, ERO1A, DPYSL3, DDX59, PHLDB1, ZBTB48, APC2, TMBIM1, HES7, MICALL2, KIAA0040, ENO2, SMC3, SPP1, ARHGAP1, EGLN1, DHCR7, HOXB3, RRM2B, FOXE3, DDX24, TBR1

Column: 12032_2025_2606_MOESM1_ESM.xlsx-HRA_vs_HC-Name
Genes (104): RAB34, JMY, PLOD2, TBC1D22A, SET, OGA, ESPN, ANKRD52, COL1A2, MAST4, RPL17, MDM2, NAB2, ANXA6, ANKS3, KALRN, RPL24, HELZ, PIR, TCF4, OSBPL3, HEXIM1, TEAD3, KLF6, ENO2, NR1D1, AKR1B1, BRINP1, KMT2C, UBC, AKR1B15, BAG3, ENO1, CCN1, SLC43A2, MAT2A, HK2, TRAF4, DDX46, SBNO2, TPI1, IL6ST, SOX2, CD63, P4HA3, ALDOA, ZDHHC22, PIEZO1, SNX33, CHMP2A, IRF2BP2, RPL18, TKT, YPEL5, SYT5, PGK1, MICAL2, ATP2B4, EDARADD, PENK, BHLHE40, COL3A1, FST, TFAP4, C1orf167, SRXN1, CCNG2, CYP51A1, POLR1D, ANKHD1, AHNAK, PARP4, GIGYF1, ZNF106, ARRDC3, FOXK2, SFPQ, SRSF6, ID3, DPYSL3, AKR1B10, LOC105370092, AMPD3, ACBD6, NUCB1, NUDC, LAMC1, ADM, MBD3, VEGFA, EMSY, PRRC2C, DDX24, TXNRD1, ITPR3, ATP6V1F, NDRG1, ZC3H13, HSPA1A, SLC39A7, ERO1A, APLP1, ABHD17A, PLK2
